Gene lists read by software from the paper's tables and supplementary files (Rummagene). Names were converted to human gene symbols, whatever the organism studied; row order is not kept.

Genes (72): IDH2 SETD2 BCL2L11 KRAS BRAF DDR2 ERBB3 SMARCB1 NOTCH1 HRAS ATM MTOR CCND1 GNAS MAP2K1 CREBBP FBXW7 APC MDM2 PTEN EP300 RAF1 BARD1 CHEK2 BRCA1 PIK3CA MET KIT CUL3 ARID2 NTRK3 AXL RB1 IDH1 FGFR3 VHL ARAF FGFR1 ALK TSC1 MAP3K4 PALB2 RHOA BAP1 MSH2 CDK4 SMARCA4 MYCN CDKN2A RAD51C BRCA2 TP53 NFE2L2 RET KDM6A NF1 PBRM1 FGFR2 ERBB2 ARID1A NRAS SMAD4 AKT1 PIK3R2 PIK3R1 ROS1 EGFR MYC GNAQ SETBP1 CTNNB1 NOTCH3
Column: CAS-110-1480-s003.xlsx-Table_S3-Unnamed_7
Caption: in TOP‐GEAR and the availability of appropriate tumor tissues was checked (Figure 1A, Table **S1**)  Click here for additional data file

Paper: PMC6447843
